Source: Rummagene, which extracts columns of genes from supplementary tables. Genes are given as human symbols even where the study used another organism, and not in the table's order.

Genes (37): SEMA4D, CXCL14, COL4A3, SNED1, TFPI2, FBLN1, CLU, DEFB1, VEGFA, IGFBP3, PLA2R1, C7, PRSS23, LUM, GPC4, ASPN, EPHB2, CFB, STC1, SERPINA1, WFDC2, CTHRC1, CFI, ACE2, KNG1, SOST, TINAG, GALNT12, MUC1, RELN, LAMC2, PLA1A, IGFBP1, SPP1, SCG5, SFRP1, UMOD
Column: ijms-21-02095.nxml--Symbol
Caption: and 5 downregulated ECM-associated genes with potential relevance for FSGS on the mRNA level (**Table 2**)  ECM genes dysregulated in glomeruli of miR-193a-driven FSGS and FSGS patient samplesIGFBP1ACE2TINAGDEFB1UMODPLA1ACFISERPINA1SPP1KNG1EPHB2LUMSFRP1RELNWFDC2CFBSCG5FBLN1MUC1C7SEMA4DCXCL14TFPI2LAMC2STC1GPC4CLUPRSS23IGFBP3CTHRC1ASPNGALNT12SNED1PLA2R1VEGFACOL4A3SOST

Paper: PMC7139641
